Source: Rummagene, which extracts columns of genes from supplementary tables. Genes are given as human symbols even where the study used another organism, and not in the table's order.

Genes (2062): RUFY1 GPATCH2 UBE2V2 NAV1 PGM2 KCTD12 PLXDC2 HTRA1 PRKRIP1 SH2B1 KIFAP3 BMPR1A UBTF NDUFB6 MAP3K13 IFT25 KBTBD12 ERI3 PCBP2 RWDD1 PABPN1 SPIN1 SMARCE1 GOLGA2 SRGAP2 ANKS1A GTF2I WWOX TPGS2 MYO1C PTPDC1 VKORC1L1 HLA-DPB1 AIDA LPIN2 MGLL PKD1 CREBRF NFU1 NAE1 PELI2 MED6 TSC22D2 MTAP KCNQ3 ALDH2 STAT2 FGF20 BAZ2A GOLGA3 PCED1A SHTN1 DDX59 NREP PAFAH1B2 TBC1D2B SEL1L OSBPL1A AKT2 EPM2A ZMYM4 IFNGR1 EXD3 BABAM1 HNRNPA1 CIRBP ACACA AUH MPZL1 GTF2H1 AXL SPG21 MARCHF3 VSIR RRM2B EXOSC10 LRRC28 SPAG7 HPRT1 GOLGB1 GUF1 SPECC1L HDAC2 WASHC3 EDRF1 SENP6 CHCHD2 LSM6 BPHL USF2 PELI1 CYBRD1 SLX4IP KCTD5 MAP3K7CL LPCAT2 NAALADL2 CHSY3 HLA-DRA BCKDHB MRE11 PLAAT3 STIMATE CATSPER2 PRLR ZFAND5 UBE2G2 SLC71A2 LEPR RUFY2 THAP12 ZNF655 POT1 RNF11 SEPSECS GRAMD2B VPS35L ESRRG HNRNPR CUEDC1 LAMP2 NEK9 FAM114A1 TBC1D30 SCML1 GNG7 CEP290 SKAP2 MTCL2 RCOR3 NUDT3 ZFY DENND5B BZW1 UBE2E3 TGFBR2 ANKRD50 NF2 CENATAC RBBP7 SCP2 OSTC ARHGAP17 TCP11L1 CLEC7A YLPM1 NBR1 PIK3R1 TRIM66 IL18 ATF6B ITPA LTC4S CRY1 QSER1 KLF7 ATF4 GTF2IRD2 DUT MTURN NDUFA10 PPP2R1A SLC7A6 ZNF566 DIAPH2 PTPN9 IPO8 MAN2A1 NDUFV3 SCAF8 MLH3 SSBP1 SSB USP46 CHM STING1 UBAC1 SLC25A33 ANAPC1 GCNT2 ASCC1 PMM2 PEX1 ZKSCAN1 FGD6 TERF2IP SPECC1 CAPN7 ACVR2A CSF1R HNRNPH3 IRF8 BCLAF3 ZNF85 SRGAP2B NEDD4L NFX1 GTF2A1 SMAD7 RAB12 IP6K2 CPSF6 CHD6 UQCC1 COPS4 DMTF1 HS3ST4 GORAB MATR3 SLC4A7 CILK1 TYW3 ZER1 RPS27L SLC25A3 SETD7 VEGFB NR6A1 HNRNPM NUCLEOLIN MANBAL IREB2 SLC25A17 SLC9A7 CDIN1 TRIO APTX CLCN6 SPTLC1 ITM2B ERMAP GLRX3 CHCHD6 MYO18A CDC14B GART ICE2 NRP2 NUP205 CRYZL1 DNAJC10 TCF12 ATL2 ESF1 DCAF6 TRAPPC8 GPATCH2L DST TLK2 COMMD1 ZHX1 KYAT3 PCTP SFMBT2 P2RY13 NUP160 ZC2HC1A OLFML2B RIMKLB ESRRB FAM76A INSR NAP1L1 KPNA3 IFNGR2 CHD9 HHEX FGFR1OP2 PREPL RBIS FAM162A ACSM5 ARNT FEZ2 SLC15A2 KIAA1328 GSTCD SEC31A CCDC180 RCC1L ANK2 TCP1 AEBP2 YTHDC2 MX1 TMEM163 NDUFB8 DTX2 CPEB3 MTMR2 MKLN1 SEC23IP NOPCHAP1 SOCS6 ABHD12 MKRN2 SLC35D2 TMEM236 MPC1 RBSN PNRC1 SLIT2 CSAD DRAM1 ACAD11 NUP43 FHIT MTA3 FBXL12 WDSUB1 THRB CHIC1 FSIP2 PIN4 CD276 AZIN1 HDX CHKA CLPX KIZ WDR19 OTUD6B STARD9 GAL3ST4 DROSHA ZNF875 RAD51D PPIP5K1 STARD4 PATZ1 TMCC3 OSBPL3 MRS2 NLRP3 NHLRC2 ITGB5 COX15 SETBP1 IFI44L ZEB1 PCGF3 PBRM1 SSR1 SYT1 BIRC2 TLN2 PJA2 TLR2 C1orf52 ZFP90 UPF3A VEZT TMEM106B SCIN ADAM17 L3MBTL1 OAS1 RAB22A CYTH3 CLCC1 CXADR CYFIP1 ITPRID2 CD74 ZNF532 HPN ATP5MG MED23 SRSF9 LRPPRC ZNF302 CPEB2 ZRANB3 ZNG1B PTGS1 RNF215 ARHGAP21 TAMM41 PML CTTNBP2NL CC2D2B NOAZFP RAB39A PAICS KCNC3 CEP295NL UBE2E1 STX5 HSPD1 LARP4 S100PBP TOX4 MMP24OS RAB28 TTLL5 ZNF25 CASS4 ARSD UBTD1 STPG2 PLEKHA8 SMIM3 LRRC69 PRPF8 PPP6R2 U2SURP RCBTB1 OPHN1 DCAF8 PINK1 CAMSAP1 DDX3X SEC16A AARSD1 CTDSPL UNC5B SUSD3 MAP3K5 EPB41L2 KLHDC1 OAS3 PIGL MAP3K4 RPS6KA2 BKGD MRI1 MSL1 ZNF714 RASGEF1C SIRT1 FMNL3 TRAPPC11 ANXA5 KRCC1 USP11 CXCL12 ZGRF1 SIN3B CLASP2 YARS2 SLC23A2 ABCD3 CAPRIN2 RECK STAMBP WDR43 CLPTM1 KDSR PYGL DAGLB CPSF3 GTF2IRD2B RFT1 SETD5 AP4B1 CPLANE1 LARP1B SMAD4 C3orf62 SMC2 ZNF717 EAF2 TBC1D15 CROT CCDC7 RPRD1B COPA MLH1 EAPP RHOQ CATSPERE TNRC6A AKAP6 RNASET2 ARHGAP20 RAD17 NEK4 NISCH SLF2 SLC8A1 ALCAM MICU3 IFT74 CPNE3 PIGG CAMSAP2 ZBTB4 ZCCHC24 EIF4H SYT17 LRRK1 ZFP64 IGF1 TCEA1 SNX13 SUPT3H ZSCAN9 HERC2 SERINC3 NIPAL2 DPYSL2 CSGALNACT1 NSUN7 SLC4A1AP CCNG1 MSR1 METTL25 HEATR5A TGFBRAP1 COG7 MYO15B RSAD2 VGLL4 PROS1 XIAP LMO2 PMS1 KIF1C TLR6 UBXN4 KANTR CEBPZOS SKIL RSPH3 ARL5C KDM3A MYOF MICOS10 METAP1D NABP1 CCND1 RCN2 RPRD1A ATP5MC2 LONP2 BCL2L13 ZNF69 COL5A1 RBM12B OSBPL9 LPAR5 OTULINL GALNT2 CYBB CDKN2A L3MBTL4 ZC3H14 LMBR1L SNRNP48 UPRT SH3YL1 ALKBH3 ISCU RABGAP1 DTWD2 EPS8 P2RX4 CRIM1 STK32B CHD1L ARHGAP32 C2orf76 DCTN6 PCCB ARHGAP22 NDUFAF5 RHOBTB3 SENP2 PALD1 ATXN10 C3AR1 EIF3K SPATS2L LARGE1 NBEA PPIP5K2 CYP20A1 PWWP3A ARPIN APBB1IP ATG2B EPB41L5 ITGA9 AKAP8 NAA20 SPTLC3 SFT2D2 SMS LYRM4 UBE2E2 WSB2 HSDL2 TMEM138 MBTD1 CD302 NDUFA5 FHAD1 HCFC2 SEZ6L BROX APPL1 TTC8 FGD4 WDR47 JMJD1C MCUR1 TP53 ZNF236 EPN1 FNBP1L ALG8 RBBP6 LHFPL2 ELL2 MED14 VPS35 WDFY4 ZMPSTE24 FXR1 PGBD5 UBR3 ZDHHC21 KLF6 HDAC3 UQCRC2 YWHAB CSNK2A1 ROR1 ICA1 PPP3CB PHLPP2 DHX32 HLA-DRB1 FBXO25 CANX UBL3 SLC25A43 HSP90AA1 TRAP1 SEC23A SLC47A1 FLVCR1 PLEKHH1 TOR1AIP2 INTS10 ZNF326 COG3 TOR1AIP1 ZC3H12C COPG1 DNAJB11 ATP8B4 TNNI3K MTG2 RGS12 NIPSNAP3B MAP4K4 PPM1K ENTPD1 FBXO42 SARS1 SRSF1 SZT2 PTGR1 LPAR1 NLGN4Y FBXL3 ETS2 CDK9 CLEC5A GAB2 TAPT1 HLA-DMB DHRS3 HLA-DQB1 MPRIP ZNF37A MBNL2 ENTPD6 TTC21B EPM2AIP1 RNPS1 BCO2 USP53 TCAF1 GPR107 RNF103 SLFN11 DNAJA2 TPK1 SNX7 HARS1 PRNP SLC33A1 SH3TC1 PSMB2 SKIC8 DNAJC24 WRN NSRP1 HAAO DENND3 THADA UBXN2B FARP2 TBCA ZFP36L1 SLC2A5 TBC1D12 KLHL42 AFG3L2 NDUFS6 ACADM VPS51 FKBP14 UBOX5 EIF2AK2 CREBL2 ZC3H6 HMBOX1 MARCHF7 HBP1 IQCN CUL1 ZXDC CMSS1 ZCCHC4 FTCDNL1 CD83 TRIQK INVS NDFIP1 LARS1 ILKAP CTSO TTC9C AP4E1 UNC13B LSAMP UBN2 RTCA DPY19L3 PCMTD1 NOL7 DOCK1 CLNS1A MFN1 ZNRF2 RPS6KB1 ADGRA3 TRAK1 ATXN2 TM9SF4 RAB21 RNF20 GRK5 SPATA6 RUBCNL NHSL1 CD93 NPM1 NCKAP5L C12orf76 FAM110B BIN1 ZSCAN30 EPHB2 KIF16B CEP63 HADHA SEC24D AKAP8L ARPP19 DEPTOR HGF COQ2 ROCK2 SCN1B RNF150 SRP9 CLECL1 SLC9A9 TBC1D16 ESD CEP170 GTPBP10 GGT7 ZNF559 ATP6V1C1 CRTAP NFIC MED24 ZNF594 RNF217 BCL7C FRMD4A PLEKHA3 CLEC9A FDFT1 THUMPD2 UBR5 TBC1D4 RBM41 NBEAL1 GNG5 HLTF FANCL SCAMP2 MRPS35 UBXN2A P3H2 SPRED1 NUP58 FAM20C PEX6 CUL4B POMP ELP1 GOPC ZNF337 MTUS1 TASL EIF4E SHPRH ASH2L GPR155 UBA1 SPON1 ZFP14 FERRY3 COPB2 ETV5 MLXIPL MACROD2 CTNNA1 ZMAT3 GSN ANGEL2 TMEM51 SNU13 NAV3 TARBP1 ANO10 SACS CSNK1E PRDM1 SGPP1 LTN1 FADS2 CABLES1 TSC2 SEH1L ANKRD10 GORASP2 KIF26B USP6NL ABLIM3 ZC3H11A ALG9 ATRN ZNF124 PLEKHG1 MPV17 PPT1 LY86 TXNDC15 C5orf15 KCNJ5 HK2 DARS1 ZMAT1 PCNX2 DLGAP4 ABHD8 PRMT7 DYNC1I2 SNRNP40 AIG1 EGR1 FOXN3 SPART SDK1 GAS6 CADM1 EIF3L NCKAP5 GOLIM4 RUNX1 MSRB2 NTPCR AFF4 CASD1 STRN3 PPP1R12C IDS NDRG3 PCBD2 ATP1B3 RAF1 ZP3 SF1 MTDH NUDC HSCB ZNF362 WDR11 EOGT C3 LMAN1 HLA-DQA1 ZNF133 METTL17 MBIP HNRNPK ST13 PLAU ZZZ3 ZDHHC17 PWP1 KIAA1958 HLA-DPA1 USP14 NOC3L CMC2 TRPM2 TMEM263 P2RX7 ETFA PSMB1 NEK1 PLEKHA5 USP37 PTPRJ RPN1 BTAF1 CAPS2 GPR34 IL6ST ATP5F1B TIAM1 SRSF5 RBM4 TBL1XR1 ZNF785 CHPT1 FCHO2 SMAD5 ZDHHC14 CLCN3 CLN8 ZMYND11 SWAP70 NRIP1 MIDEAS ZNF710 ANAPC4 NUAK1 ZNF12 TMEM65 NSUN2 KLHL5 PACRGL KMT5A GPX4 CNIH3 NUP155 MKKS MRPS18C PPIE DSCAM USO1 CDC16 DRC8 GNA12 HDAC5 ATP2C1 PNPLA8 VPS28 PRKCI NFKBIZ MTMR4 FARSB PAXBP1 PCCA PTS GASK1A KHNYN MRPL42 SORL1 TMX3 HESX1 SFMBT1 NUCKS1 SEPTIN10 MAML3 SUCLA2 XPO1 BMPR2 SEC63 SMURF2 ACSS1 B3GNT5 AAR2 TTBK2 SCO1 EIF4B KHSRP CRYBG3 PLA2G4A ZNF100 SRGAP2C PDCD6IP C2orf92 STMP1 SEM1 POFUT3 INPP5D TMEM39A TLR1 ZNF441 SCRN1 P2RY12 KIDINS220 SCAPER EIF4A1 FBXW8 ATP13A3 IRS2 CCT6A PLAG1 ZNF316 RCL1 RABL2A VAPA UGGT2 MRPS27 TNFRSF11A DZIP3 TRIT1 VPS41 URGCP DRG1 WDR27 RPS6KA4 RUNX2 TSPAN15 WWC2 EIF5 PDCL RTN4 FYTTD1 ZBTB16 SH3RF1 TMEM50B PITRM1 GANAB TPRG1 TRMT11 MAGI1 ZNF605 TWSG1 ADAP2 ERLEC1 NKAP FPGT ALG14 GABRB2 LUC7L2 CCPG1 B3GALNT1 ZNF638 METTL6 AFDN TRHDE SYNJ2BP XRCC4 METTL15 MBD3 TTC12 ADAMTS10 PGM5 ATPAF1 RTTN NXN JUN GABPB2 RYK MCM5 ORC4 ARF4 PDIA3 ABCE1 HMGN2 SDHC ZFP91 TARDBP KRIT1 RTN4IP1 FMNL2 SLC35F5 SP1 IFT88 GATAD1 CAB39L MAX EXOSC7 ANKRA2 GAB1 BRWD1 SMURF1 MAP4K3 NR1D2 ZNF280D DCP1A USP42 MYEF2 GYS1 BNC2 NT5C HACE1 ITGAV GMPS SAP30 FAM177B TNPO2 BCCIP HEXA PPP2CA FAM120C RANBP2 AZI2 MARCKS ATF1 ADNP KDELR2 SPIRE1 RRAGB SSR3 ZNF562 AHCYL1 LRRC37A3 MGAT4A MIGA1 TAB2 MED21 UTP6 ZNF678 IFT172 SOS2 ANKRD6 PRPF39 ALDH7A1 WDR75 EIF2B3 TGFBR1 NPHP4 SLC25A36 BRD3 IVD QPRT PADI2 HDHD2 DCUN1D5 SMIM35 AKAP11 ARHGAP24 ZNF318 CAMTA1 B4GALT1 AIMP1 DSE NMNAT3 CD99L2 JKAMP SRSF6 OMA1 HEATR6 FBXO4 PER1 CDC42BPB AKAP7 ZCWPW2 LEPROT ZNF519 PSMA4 PDS5B CDC73 MAN1C1 UBE2A VENTX COQ8B NRDE2 ABCC3 WNT2B COQ4 BTG3 ATL3 MAP3K21 VIPAS39 CYB5B CCDC50 PTPRO CC2D1A ERMARD TBC1D23 VPS37A MTHFR RRP1B AMFR MTHFD1L ZC3H13 ABCC4 STX18 LDLRAD4 ALDH3A2 MCF2L DOP1A XPNPEP3 CBR4 EYA2 TSNAX IPO5 PHF20L1 ADAM28 ACP3 NDUFS2 USP38 CAPN3 WDR89 TMEM106A FAM168B CLK1 ODR4 SMARCAD1 SREBF2 NSUN5 PRKN ACYP2 EDA KCTD9 IFI44 UNK NUBPL ATP6V0A1 PUM3 DDX19A SCARB2 ERCC6 ERCC3 NFATC2 SLC35A3 CEP57L1 GLO1 POLN ULK2 CX3CR1 CADPS2 ZNF595 DOCK5 AGL SPATA7 PDE8A SESN1 ANKRD13C GPR137C NHS DGCR8 CASC3 ALMS1 G3BP1 GDI2 CUL9 ELMOD2 LUC7L PKN2 PRPF6 BCOR ABR IL15 GTF3C3 CDKL3 GTPBP6 MIOS RAP2A ZNF783 NF1 HNRNPA3 RANBP9 XYLB NUP133 EPS15L1 COPG2 MXD4 FECH PPIA PSMB7 TCERG1 UMPS PI4K2A PRDM11 AMOTL1 MIA3 BICD1 ARHGAP31 ZNFX1 SKP2 KAT2A CEP44 ZNF451 RRP15 TOM1L2 CCDC146 TMCO1 UFL1 TERF2 TKT SLC38A2 FAM228B GAREM1 MSANTD2 SIPA1L2 SSBP2 GMEB1 SH3PXD2A KIAA0753 FAM149A CREBZF TK2 NBPF15 CRACDL SRSF3 PPP2CB IRF5 ANAPC5 DHX57 ARHGAP6 POGZ TRIP11 CEP89 KCNK13 DOCK4 EIF1AX TTC3 STEAP3 VDAC1 MRPS25 ANAPC16 FCGR1A GDAP1 TMEM62 B3GALNT2 YPEL2 SYCP2L STXBP4 NPRL3 ATXN3 FBXW2 CRLS1 MCMBP PARD3B RASGRP3 TWF1 NPHP3 UBAP1L CAMK1 RNLS TIMP2 DPH7 ACVR2B GCFC2 UBE3D APBA1 PRKAA1 SCARB1 CBX5 ATP13A2 PIGO TBC1D32 FOXP2 DHTKD1 KCNIP1 LDB1 VASH1 FRS2 UFM1 ARRDC3 ZNF480 ELMO1 DNMT3A PSMD2 NIPSNAP2 ZNF641 CUL5 SF3B2 MARCHF1 PRPSAP1 ANGEL1 ZNF91 BHLHE41 FAM219B NBN GPR160 PAAF1 PRKD3 MEF2A SMU1 FLYWCH1 TMEM248 EIF4A2 RBM14 TSC1 DAAM1 CENPP RNF146 PPIL3 C2CD2 KCNMA1 MOB1B EIF2A TTC23 CLK4 GLYATL1 SRGAP1 ZNF804A PDCD2 CRIPT KTN1 WARS2 SUFU RPE NPIPB4 PIGN ASPH RPAP2 GRIK2 POLDIP3 ELP2 FUBP3 CNTLN ACSS2 PRKDC SLC25A16 GLCE ATP6V1B2 WSB1 MCCC2 MTERF1 EFCAB13 GARNL3 SUMF1 TMF1 SKP1 MCCC1 RAB11FIP2 FAM114A2 ADNP2 PHC2 USP10 TTC28 LSR ATP5F1A SH3RF3 CDKL5 ATP5F1C YWHAE TMEM126B RUFY3 NFIA TTLL3 KDM1A NDUFS1 NAB1 MAVS MCEE TCF4 ITPRIPL2 DDX55 SNX25 DBT MINDY2 JDP2 HMG20A FBXL18 UBE2O CHMP5 RIC1 PURA MFAP3 PSMD5 RGP1 VSIG10 ST6GAL1 TMEM39B SAMD4B AZIN2 IPO11 NMD3 NEK3 SMARCA5 ATP2A2 MGST3 SF3B3 DPH6 RYR1 STRIP1 SEC62 IFT52 BTBD1 IFT43 DENND2B TLR5 EXT2 PLD2 SLC29A3 DPY30 WBP2NL POMT1 CARF TTLL4 GINM1 TAF1B SEMA6D TNRC18 WDR48 RNF121 SLC1A3 MGA HPS5 HNRNPDL FAM3C SDCCAG8 TMEM116 MRPS28 MNT NPEPPS OPA1 SESN3 TSPAN33 ARMCX3 POM121 UGCG ADGRG6 UBR1 PLA2G12A DHRS12 GOLGA5 FNTB SLC2A9 CIP2A ARHGAP35 ATF2 RFC3 APIP ZNF449 KPNA6 PRPF40B LRRC40 RMDN2 ZNF346 UTP23 IGSF21 ZNF248 SFPQ PHAF1 NUP42 PTPA ST7L RAB5B H6PD TANC2 STXBP3 CALCR MTFMT NEB RPAIN SKI TOGARAM1 YY1AP1 CCDC170 NSL1 LYPLAL1 IRAK2 ADCK1 TREML1 ZNF846 PRRC1 ANOS1 PER3 ACSL3 INPP5F SLC20A2 PRMT9 REEP3 CCDC149 MORF4L1 ORC5 RASAL2 HELQ TM6SF1 ILK HAUS3 CTTNBP2 TMOD2 PHACTR1 MAP2K4 OXR1 KHDRBS3 B3GLCT DOCK6 EFHC1 DCTN4 SPTY2D1 ACVR1 VDAC3 RAPGEF6 RAB32 ZNF626 IARS1 XYLT2 PICK1 RNPC3 IL13RA1 SECISBP2L KRABD4 ZC3H15 RBM26 YWHAH CDK14 ARHGEF7 SERPINB6 HGSNAT USP22 DISP1 EPN2 FRRS1 FAM149B1 RCC2 PPARD SPPL2B ATP10D MBTPS2 SFXN4 UFSP2 FADS1 MTMR10 DTWD1 HUS1 TMEM14B CTNND1 AMY2B CCDC125 DOCK8 CCND2 HLCS PIP5K1A FAM53C HHAT FAXDC2 ACVR1B MAN2C1 RPP30 DR1 ERCC6L2 MNAT1 PDAP1 JUND ABI3 TCF7L2 HNRNPA2B1 CDC42BPA MOSPD2 ARHGAP12 ZNG1A VPS36 TNKS2 WDR1 IARS2 UEVLD PMEPA1 IMMP2L SORT1 SLC35D4 CHORDC1 SLC25A29 COMMD3 ACBD6 RBFOX2 MAP3K7 NDUFB1 TMT1A FAM135A CAAP1 GYPC CDK6 CNOT8 TPST1 STAMBPL1 LPAR6 ZNF322 ANXA7 WBP4 RAPH1 MEF2C DDX3Y HMGB1 HMGCL C5 RWDD3 OCRL NR2C1 MFF PELP1 YBX3 RANBP17 SUSD6 ZNF621 IBTK TVP23A SMC5 NCOR2 POLA1 PKD2 PON2 TRIM44 POLR3C KCNMB1 HMGN1 SF3B1 TERF1 SLC66A3 FTO PXDC1 NUP107 GAS2L3 SH2D4A MVD NAPG HLA-DRB5 BLNK MAPKAPK5 EBI3 SNX6 DIS3L2 WASL ZNF493 ADGRB3 DISC1 ORC3 DNAJC8 NCBP3 QARS1 ARL5A UBE2H COPB1 ST3GAL6 GNL1 SNCA SOCS5 CACNB4 NADK2 TM9SF3 CD86 SPAG16 SLC30A9 BBS9 DHX9 TRA2B RGS10 HTR7 UBA2 BMP2K LARS2 PANK3 PEAK1 SIL1 PIP4K2B NUMA1 FOS DNAAF4 RPN2 PPIL4 TUBGCP5 GPALPP1 CHD7 TMEM260 FAM168A CHTF8 PIPOX ARMCX4 APOOL ZNF618 NAA15 TTC14 PICALM SLC35B3 SNX4 ZNF782 FCGBP PANK2 ZNF512 CTNS API5 GPATCH1 GPD2 ZFHX3 GPI FRA10AC1 EFR3A KDM5D CCDC171 CFAP44 DNMBP TMEM41B GNAS CHTOP CROCC RHBDF2 DPY19L4 NEO1 ZNF496 TNPO1 FAM13A DTNA TEX14 CCDC14 ZBED5 NPTN TBP ZNF397 DHX35 FKBP3 ZNF254 MGST2 BTG2 DVL3 MIB1 RAC1 EIF3F FCHSD2 CPNE2 HDIP1 TMED10 RBX1 ATG10 LIMS1 AOPEP DDB1 NUP54 LGR4 GASK1B ZC3H4 STS RMND5B TRAM1 SREBF1 FHIP1B ANKAR IL1RAP DDHD2 MMD ATP6V1G1 TMEM117 FBXL4 STAM2 CTDSP2 BSDC1 KMO MTCH2 DCBLD2 ANKRD40 TENM4 PARP6 SMIM8 RARS1 ARIH2 EMC2 QDPR ZMYM1 TUBA1B CEP162 SMIM14 ARRDC5 GLDN DENR ALPK1 LOXL3 PTPRM CELF6 FSCN1 VEZF1 STK3 WDR59 TM7SF3 YME1L1 RNF8 ZNF839 HECTD2 OLR1 HDAC9 PSMG2 TMEM209 ZSWIM6 SPRED2 PLXDC1 SKIC3 MTOR RNF19B IFT122 IGF1R PRDM10 P4HB RTCB ZHX3 PPP6C TSEN2 USP40 MTHFD2L DPH1 HIVEP3 ADCY2 CAND1 NEK10 CDC27 ST7 PUS7 USP24 RNF170 OGFRL1 IFT54 UBE2B RNF141 TEX10 CALM2 ING5 PLAGL1 TGIF2 DEAF1 NBPF1 SUGT1 TMEM63B FKTN SERPINB8 ARMH3 RHOBTB1 OCIAD1 GNB4 ALKBH1 RASSF8 PSMC2 SRGAP3 TMEM268 DET1 ASXL1 SNX19 PNPT1 BTBD2 LRMDA SNIP1 MORC2 FARP1 SCYL2 LRRC4C WDR25 FAM20B CCDC191 CSF2RA TLR7 FDX1 TFG PRAM1 PPME1 ARHGEF10L FGGY INO80 ITPR2 SRP72 TMEM255B BBS2 SEC22B CTPS2 SAMD4A DDX42 PRRC2A PSMD11 RAB4A NUDT9 METAP2 TLE3 HIBADH KLF9 TMEM168 CSDE1 KCTD3 CYP4V2 SREK1 NECTIN2 SF3A1 BCAR3 ZBTB46 TBCK MSH3 BTBD8 FAM193B ALDH3B1 IFRD1 DYNC1LI1 ERCC1 SSH1 SAP30BP CPED1 FAR2 SUCLG1 ABL2 SLCO2B1 GATM PPFIBP2 ESR1 SLC2A13 ETV6 DDX17 HLA-DOA AHR PHLPP1 PEX3 EML1 COPZ1 AK2 LRCH1 QKI PCBP3 NAF1 MAP4K5 VPS54 MIS18BP1 ANKRD26 GTF2IRD1 SUMO1 HAVCR2 SUMO2 RAD23B LINC02798 DENND11 CREBBP HMGCS1 NDUFS4 WDR70 GOLGA1 ZRANB1 MTX2 ARFIP1 KIF21B MECR LAMTOR1 SLC27A1 TBXAS1 DYRK4 ALG13 RABGEF1 RBMS2 DOCK7 TUG1 CIITA
Column: 41467_2025_62964_MOESM10_ESM.xlsx-Macro10-gene

Genes (333): RUFY3 USP24 SRGAP2B IPCEF1 HECTD2 ZNF618 OSBPL1A MACROD2 NLGN4Y GPR155 DOCK5 FAM168A TBC1D12 IFNGR2 NF1 KIF16B INPP5D LDLRAD4 FCGBP RPS6KA4 CPED1 PLK3 IL13RA1 NUAK1 USP53 TM6SF1 RASGRP3 RAB31 VASH1 ARHGAP12 PIK3R1 FCHO2 ADGRA3 SLC4A7 C3 PLCB2 CSGALNACT1 VPS13C ANKS1A BIN1 LY86 KLHL5 PRKCD PSMA1 ENTPD1 RAPH1 DOCK4 OGFRL1 TMEM163 TGFBR1 NEK6 FRMD4A RPS6KA2 ATP2C1 PLXDC2 SH3RF3 RHBDF2 NCKAP5 NUDT3 SLC2A9 AP1B1 MAP3K5 CEP170 ZFHX3 CLEC7A DOCK8 GNG7 PHC2 KCNQ1 AIG1 TBC1D4 MAML3 P2RX7 SPI1 ST6GAL1 HLA-DRB1 EYA2 TBC1D22A SH3TC1 IFNGR1 DST MTHFD1L MARCHF1 CIITA TCF25 RNF150 MLXIPL SPRED1 CHST11 L3MBTL4 ADGRB3 MYOF CYFIP1 PRKAG2 TRPM2 SDK1 WDFY4 TLR2 ZBTB46 MEF2A NCKAP1L P3H2 TNRC18 AXL EML1 SLC8A1 CDK6 IL18 TMEM106A TCF4 MILR1 TMEM51 ARL5A DIAPH2 ZNF804A TBC1D2B SLC1A3 MTAP C6orf62 TMCC3 FHIT HLA-DPB1 TNFRSF11A RGS12 ABCC3 MTCL2 CAMK1D CABLES1 CASS4 RUNX1 KCNQ3 TRIO ANOS1 CHD7 MYO18A ADAP2 SHTN1 EGR1 BMP2K MKNK1 RASSF4 AZIN2 ABR LRMDA SLC2A5 HDAC9 DISC1 ZNF710 FAM53B APBB1IP SPIN1 PCNX2 CAPZB KCNMA1 DSE BLNK ADAM28 SMURF2 MSR1 SMIM35 PPP6R2 PGBD5 STK3 TCF12 ARHGEF10L ATP8B4 HK2 HLA-DQB1 GAA THRB ZDHHC14 GNB4 HLA-DQA1 SRGAP2 CACNB4 CD74 VSIR ABHD12 PRKN FMNL3 FOXN3 ARHGAP24 ZSWIM6 LPAR6 SCIN ELMO1 FGD4 EPB41L2 DTNA GLDN IRF8 NEDD4L MOB1B SRGAP1 FAM135A CTTNBP2NL UBA7 ESR1 DPYSL2 PELI1 HTRA1 TRHDE LAIR1 SRGAP3 MGAT4A PTPRE GAREM1 PPARD CHD9 PER3 NCOR2 TANC2 ICA1 ATG7 DENND3 YWHAH ARHGAP22 C3AR1 NFKBIZ STK32B RGS10 ABCC4 RYR1 LTC4S CADM1 CCDC88A DNAAF9 DENND1A PLAGL1 FGD6 TBC1D16 SSH1 MYO9B DNMT3A MAP4K4 DEPTOR BCAR3 QKI HLA-DMB MEF2C CD86 ATRN ARHGAP21 ST3GAL6 OSBPL3 PLXDC1 ALCAM ABI3 TIAM1 CPEB3 SFMBT2 GAS7 ETV6 ARHGAP6 APBA1 SSH2 IL1RAP SLCO2B1 RNF130 HLA-DRB5 PTPRJ CYBB LINC02798 CX3CR1 SAMD4A UBE2E2 RUBCNL IRS2 CCDC170 CTNND1 FAM110B FOXP2 HLA-DMA FCHSD2 PDGFB LPCAT2 ARHGAP31 CSF1R EPB41L3 VENTX RNASET2 MYO15B HEXA ZFP36L1 SFPQ HIVEP3 STAB1 CHSY3 CXADR PLA2G4A PRAM1 DAGLB P2RY12 LRRK1 NHSL1 DISP1 CYTH4 TBXAS1 SYT17 PGM5 CSF2RA TTC3 TIMM23B ETV5 ITGB5 SORL1 LHFPL2 ITPR2 FMNL2 SOCS6 KCNK13 CD83 WASHC4 RBM25 ZNF846 CYRIB TAB2 UNC5B ADGRG6 CUEDC1 ALPK1 IGSF21 WSB1 SDCCAG8 B3GNT5 LRCH1 EPS8 KHDRBS3 SKI PALD1 LPAR5 NRIP1 HS3ST4
Column: 41467_2025_62964_MOESM10_ESM.xlsx-Macro11-gene

Genes (229): ATR SAMD4A FARP2 SPG11 SAP130 LRMDA KLF6 EHMT1 EIF5 SLC4A7 TBC1D22A PHF20 UBC SEC24C INPP5D ABCG1 PTPRE PARP4 RPTOR TMEM259 RAB12 TRA2B SRFBP1 NUMA1 TCF12 CIITA CCDC88A BRD4 HDAC9 SFMBT2 SORL1 TANC2 TRPM2 PER1 PHF11 ARID1A MEF2A ZFYVE26 DDX3X PPTC7 TUBGCP3 ATXN7L1 BAZ2A DISC1 BRD2 ABR MTAP WDR41 DNAJC5 HEXB MAML1 FRMD4A ARHGEF11 GSN CD53 RYR1 LTAP1 ZNF680 ANKRD6 FMNL3 ABCC5 RASAL2 EPB41L2 BNIP3L MRE11 ETV6 LPCAT2 NISCH ARHGAP12 ATP8B4 GASK1B CADM1 FYRD1 UGCG NOL8 ST6GAL1 HSP90AA1 RNF217 IGSF21 APBB1IP ZNRF2 RNPEP SSH2 DOP1A EXD3 MCL1 ITFG1 ARPC2 GLUL IKBKB ZNF267 DYNC1H1 ARHGAP22 CRCP HERC2 ARID4A ARHGAP17 C3 DTNA REL USP10 LCP2 MCM3AP PANK2 ITGAV DOCK4 TGFBR1 CMTM7 PRAM1 SIN3B MAML3 PRPF38B GNG7 RNPC3 VPS39 ETV5 CHD4 STAT2 FOXN3 LARP1 P2RY12 HSP90B1 KCNQ3 NCKAP5 GGA3 DOP1B TRIM44 R3HCC1L C1GALT1 CSF1R TENT4A MBD4 GGNBP2 ALCAM NFX1 RAPGEF6 HLA-DPB1 SLC8A1 USP53 MSR1 TBXAS1 SYMPK BTAF1 PHACTR4 HSDL2 ARHGAP24 PCNX2 LENG8 TM9SF4 TPT1 ADAM28 MGAT4A SCIN SYNJ1 HTT PALD1 GIMAP8 STRADA SYNRG RPS6 CLEC7A IQCB1 DOCK8 BIN1 ARHGEF1 PTMA PLEKHB2 ACTB NFATC2IP SLA SLC2A5 DNAJC10 ZFHX3 RHBDF2 TTC3 ZRSR2 MTHFD1L BICD1 NFIC ELMO1 VPS35 ZNF254 ZMYM6 EYA2 GAS6 MIDEAS RAC1 TYROBP WASHC2C AGPAT3 FMNL2 HOOK3 NF1 CCNL1 CD74 CYFIP1 NRROS MGAT1 PUDP GLDN TTL BLNK TARBP1 MYO9B KDM3B LDLRAD4 FEZ2 P3H2 ADGRB3 MLXIPL CYTH3 MEF2C ADAP2 SLCO2B1 GALNT1 SFT2D1 TRPC4AP SLC1A3 NOL9 STAB1 CSF2RA SH3RF3 QKI CAB39 RBM25 PLXDC2 HERPUD1 SPTLC2 TLR2
Column: 41467_2025_62964_MOESM10_ESM.xlsx-Macro12-gene

Genes (774): SERPINB6 EAF2 ARL5A ZDHHC14 AIDA USP4 VPS39 ELF1 ACTB PPP6R2 PHACTR1 C6orf62 ITPRIPL2 USP36 DCP2 ST8SIA4 WBP1L NAIP ARRDC3 KIF13B ZNF276 CMIP OGFR NCKAP1L PABPC1 NSMAF RABGGTB CKLF MAP3K20 ATP11A ST3GAL5 PRR12 VAC14 KLHL8 SGK3 SLC41A2 CAB39 VIM GGA2 MARK2 OTULINL CAMSAP1 DENND4B AGPAT3 RALB CHMP3 SYNJ1 TBCD ZNF33A ST6GALNAC3 OAS1 GGA1 ABHD12 FTCDNL1 TRERF1 MAPK8IP3 ATF6 NAV1 TYROBP ARID3A L3MBTL4 DPYSL2 MAPKAP1 UBE2W CACUL1 JAK3 SETD7 SLC38A9 GRB2 TRIM27 BLTP3A CASP4 TRAK1 FLI1 ZSWIM8 TCHP CD84 PI4K2A PSME4 RPS6 SEPTIN6 CMC2 WDR91 CDK5RAP1 RIN3 GPR34 METTL9 TBC1D12 CMTM6 AGO1 LYPLA1 VPS13C HEXA GAB3 DOP1B OS9 STX7 NRROS SH3KBP1 SLC12A7 PRPF40B ACSS2 DHRSX TBC1D4 KSR1 TRIO PTPN1 ZNF267 PSAP GIMAP8 PAK1 ME2 TET2 C5AR1 BTBD1 SNX6 LCORL PPIA PHC2 NOAZFP CYFIP1 RCN3 DAP3 SRGAP2B REL FLT3 SYT1 ZNF106 BAZ1A NAA60 USPL1 MOB1A CERS6 KIF16B TMEM243 DBNL SUMF1 TGFB1 RHOBTB1 MAP3K5 IL18 CDK6 ARID3B DIP2B RASSF2 TAFAZZIN WASHC4 PPFIBP2 SFPQ CTCF UBE2F CCDC18 EEIG2 STK17B CHKA DEF6 TRA2B WAPL TRPS1 CERK PATL1 PIK3CB SLX4IP CD58 LEMD2 OSBPL3 LMBR1L ARPC3 TMSB4X PBX3 MAP2K1 SPIDR SPOPL OGDH ABAT ARRB2 ZNF217 SUZ12 HLA-E SMG1 HCLS1 RPL26 TNRC18 FAM168A LAT2 RPS9 STK38L KDM2B ALPK1 PLCG2 KCTD12 CHD1L NBPF14 TBC1D2 YWHAG ANKFY1 ACSL4 LUZP1 RPS6KA1 NSFL1C MIOS CXorf38 ANP32A TGFBR1 TNFRSF1B NSF DCAF1 HDAC5 PRR14L DOK3 EHD4 SRGAP2C FMN1 GRIPAP1 GLCE IRS2 IRF9 CD53 CDYL2 RAPH1 ALDH2 ELL ZNF652 ARPC2 GANC TTC7A EVL ADAM28 BANP PITPNA PIAS2 RNFT1 GNB1 SSH1 ATP2B1 SGK1 YPEL5 EIF2AK4 METTL8 MARS1 DCAF12 MEF2A GPATCH2L EPN1 PGS1 AKNA AMFR FPR1 CHD1 EFHD2 BNIP2 HYCC1 CNOT8 CARD8 RIN2 OAZ1 ARHGAP30 MAPRE2 CAMKK2 NCKAP5L FTH1 TMEM259 HACD2 GARNL3 PPP1CB ARL15 ZNF516 UTP6 WASF2 TBC1D1 RNF149 GNAI2 MGST2 SMAP2 TRIM38 MRRF USP6NL TUT7 SRSF7 ACER3 SLC49A4 C9orf72 FAM133B UBN1 PTPN22 WDTC1 ATP2C1 EEF1A1 CCDC144A ZDHHC7 ERCC3 ARHGEF2 TLR4 LIMS1 PIK3AP1 TFEC ENG WIPI2 LRMDA RAC1 MCM3AP PLAGL1 TPD52L2 SDCCAG8 CORO7 MTM1 FANCM KDM4B PLBD1 SRA1 JAZF1 LCP2 FAM117B IRF1 WWP2 RPAP3 MAP3K2 ZNF736 HSP90AA1 SUSD6 SNX27 GALNT7 OSBPL11 CASP10 HSPBAP1 GAK ZNRF2 DNMT3A FAM135A MYO18A ANKS1A ZSWIM7 TIMM23B APOL6 LITAF TBC1D2B EHBP1L1 RPL6 SLC8B1 KLHL6 CLN8 KYNU SLC18B1 CTSB ADAM9 STAT2 ANGEL1 PAK2 EIF4A1 ATG16L2 PPM1L MTFMT UBE2G1 CD4 PLXDC2 GRAMD1A SP110 RELL1 DNAJC5 PPT1 SNCA ETV5 ZNF331 PILRA WDFY2 DEPTOR CBL BCAR3 SFT2D2 ARHGEF10L GAS2L3 DNAH1 ZCWPW1 ITGB5 PACS2 TOP3A ARAP1 TRIM24 TTF1 CLCN5 ZFP36 RASSF3 SETDB2 STK40 NOL8 TOPBP1 AKR1A1 SLC6A6 XAF1 EEPD1 VAV1 SHMT1 ATM MYO15B SNX5 SLC46A3 PPTC7 DENND5A SYMPK RAB12 PGK1 SDHB TUBGCP3 LAPTM5 KCNQ1 CRLF3 IL15 SIMC1 ST3GAL1 RHOT1 ZNF780B RNF13 FHIT MAN2C1 ZNF609 PRKCD ETF1 N4BP2L1 STAT1 SH3GL1 DENND3 SBF2 TFEB RYR1 RERE MEMO1 CHD7 PACSIN2 SETX PGGT1B CNDP2 TMSB10 PRPF38B GMFG ATF6B SH3BP2 HIPK2 ZNF124 MAT2A TPK1 SH3RF3 RPS6KA2 ZCCHC10 IRAG2 LRCH1 BACH1 TAB2 RREB1 CIITA MROH1 WDR26 CDK11B PRKCA SAMD4A TPRG1 UBAC2 NIPA2 CLEC16A DDI2 GCLC STX6 GLUL PCBD2 MKRN1 KCNAB2 ST6GAL1 ABCG1 DDX3X TM6SF1 RNASET2 NRIP1 GUSB ZNF655 RIC1 CMTM7 WASHC1 MRTFA CNTRL CLEC2D KCTD7 VPS35 KDM7A AGO4 ABCC4 SPECC1 MANBA CRYBG1 RAP2A PTPRO BLTP3B IFNGR2 LRRFIP1 TPT1 MDM4 GPR183 B4GALT1 RPS11 TCF12 YPEL2 RTCB LPIN2 RALGDS SUPT6H OSBPL1A THEMIS2 MILR1 ARHGAP9 FAM111A ATP6V0D1 MPPE1 MMP24 CEP135 MAP3K3 MAP3K1 ACTG1 SASH1 TK2 TATDN3 HCK ZSCAN5A SLC38A10 MBP HMGXB4 TMEM164 SEC24C MMS22L SLC39A11 PPP1R12C ARMH3 HK1 TMCO4 TRAF3 SLC8A1 ZFP36L1 PSTPIP1 CCDC12 ZDHHC5 ARSB LAP3 FBXO42 NQO2 DGLUCY KDM1B IKBKB CTNNBIP1 MAFB CLASRP SKAP2 USP10 DEPDC5 CCDC200 ABCD4 AKAP10 BTK ZNF592 MKNK1 DAPK1 ESR1 GNS SIPA1L1 AGTPBP1 PRKX LRSAM1 LOXL3 BCOR ARHGAP31 NPIPB5 ARHGAP17 HLA-B IPMK CTBP2 LPGAT1 SLC12A6 CUEDC1 EYA2 RIPOR1 PARVB M6PR LENG8 EVI2B ZMYM6 RHOQ CCDC97 AP1B1 FKBP15 TNFSF13B HEXB DENND11 MEF2C CCNL1 CD14 HERC3 SMURF2 LRRC8C POC5 FLVCR2 PDE4B FTL NAMPT HPCAL1 ANKMY1 APMAP APAF1 DUSP22 LPAR6 CTSH TET3 SRGAP1 AFTPH ATG3 MCL1 RASGRP3 CHD9 PHF20 SAMD9L PLA2G4A ACSM5 MAP3K14 IFI44 PARP11 P2RX4 ATP6V0A1 SFMBT1 CAPN3 LACTB LRRK2 CLCN6 FBRSL1 VPS8 RB1 KDM3A NLN MAD1L1 FAR2 TMEM170B REX1BD CPVL SNX10 SRGN LTC4S ZNF333 APBA1 RASGEF1B SHLD1 SGPP1 ACAP2 AMD1 PPP6R1 SNX30 TBC1D14 RNF213 MXD4 LRRC8D MTMR10 ARHGEF11 VASP SRBD1 GSAP MFSD1 NBPF11 MVB12B SIRPB2 NIN PTPN2 APLP2 CLEC2B SUFU SH3BGRL UBC SYAP1 ACVR2A DCAKD PSEN1 SOCS6 MCF2L2 EPS8 EPSTI1 ZNF100 NCOA4 ANKRD13D PARL SCAMP2 RNF144B DELE1 GPCPD1 APOD FOXN2 EFTUD2 SPTLC2 SIPA1L2 IL10RA TUBGCP2 ZBTB40 SMARCA4 CAPZB KLF6 RUBCNL CREBL2 RFFL RPS6KA3 ID2 LILRB1 RCOR1 DMXL2 ICA1 MT-CO3 CCDC149 ZRSR2 ZNF254 TMEM65 RNF135 GNA13 PLSCR1 IFI16 ERMAP NUP93 DNM2 CREG1 ATG4C CLEC7A PREX1 GNB4 PPP2CA RCBTB1 DTWD2 C1QB SEC14L1 RPS29 PIK3CG IVNS1ABP HERPUD1 AP3S2 CDKL5 SNX13 ANKRD11 RPS18 SOAT1 CRACR2A SLC20A1 MTCL2 ATP6V1B2 PIEZO1 GALM REPS2 MTMR14 ADPGK SKIL IL6R STAT6 BLTP2 GPR155 MINK1 RGS10 PUDP SNX18 RALA DENND4A BRD2 HECTD2 SRCAP HIRA TOP1 LINC02798 NEK6 FAM53B SIGLEC1 AP3B1 AP1S2 TNFRSF14 PARP12 CRCP DRAM2 LCP1 STK10
Column: 41467_2025_62964_MOESM10_ESM.xlsx-Macro13-gene

Genes (69): RALA ARL17B CTSB PAQR3 DLEU7 ERAP2 MEF2C SLC8A1 GPD2 VPS8 LRMDA VPS29 DTWD2 ST3GAL6 DAPP1 DOCK4 ZNF75D KLHL24 CARMIL1 POLA1 CADM1 OAZ1 TLR2 KDM3A APOE TIAM1 ADAM28 CCDC200 ARHGAP6 NCKAP5 MSR1 UBA3 ARHGAP22 MGAM MEF2A AFTPH TRAPPC11 OXSR1 ANK2 APPL1 CLEC7A MCF2L2 LHFPL2 CRIM1 FCHO2 FMNL2 ANP32A HLA-DRA SAT1 ZNF331 SLC1A3 ERP44 PLXDC2 TPRG1 SCRG1 HSPBAP1 APOC1 TMLHE FPR1 GLYATL1 ENO4 CD74 NBPF12 ATG5 SLC35G2 TBK1 FAM91A1 ZNF654 SRGN
Column: 41467_2025_62964_MOESM10_ESM.xlsx-Macro14-gene

Paper: PMC12375038 (part 13 of 17)
